Source: Rummagene, which extracts columns of genes from supplementary tables. Genes are given as human symbols even where the study used another organism, and not in the table's order.

Genes (20): ADGRD1, ALCAM, ASS1, C4BPB, CD79B, CEACAM16, CELA2A, CNDP1, CPA1, CPB1, CTRB1, GGT1, HS6ST2, MAMDC4, OXT, PRSS2, PTPRS, SERPINI2, SUSD5, TG
Column: ADB-30-e70045.nxml-TABLE_2-Unnamed_2

Paper: PMC12188143
